Source: Rummagene, which extracts columns of genes from supplementary tables. Genes are given as human symbols even where the study used another organism, and not in the table's order.

Genes (5): FKBP1A BIRC5 BAX ATIC CAPNS1
Column: DataSheet_1.docx-2-Genes
Caption: Foster City, CA, USA using SYBR™ Green PCR Master Mix (RR036A, TAKARA Bio, USA). **Table S3**  Click here for additional data file

Paper: PMC8987527
